Paper: PMC13728235
Source: Rummagene, which extracts columns of genes from supplementary tables. Genes are given as human symbols even where the study used another organism, and not in the table's order.

Column: 41419_2026_9138_MOESM4_ESM.pdf-1-TNFRSF10A
Genes (5): CBFB, UBE2R2, CASP8, DR1, FADD
